Source: Rummagene, which extracts columns of genes from supplementary tables. Genes are given as human symbols even where the study used another organism, and not in the table's order.

Genes (11): CAT IFNA1 LYZ MMP9 MYD88 RAG1 RAG2 SOD2 TICAM1 TLR2 TLR3
Column: mmc1.docx-1-Gene_name
Caption: Supplementary material

Paper: PMC7112096
